Paper: PMC6660169
Source: Rummagene, which extracts columns of genes from supplementary tables. Genes are given as human symbols even where the study used another organism, and not in the table's order.

Column: FBA2-1-213.nxml--Gene
Caption: synthesis reagents (Roche). RT‐qPCR analyses were performed to assay immune receptor gene expression of TLR**1**  Primer sequencesForward (5′‐3′)ACP5CATKCCL17CCL22CXCL10CXCL11FCGRIIBFCGRIIIFCRGKLF4MRC1NFATRANKS16TLR1TLR2TLR4
Genes (14): ACP5, CCL17, CCL22, CXCL10, CXCL11, FCER1G, FCGR3A, KLF4, MRC1, RPS16, TLR1, TLR2, TLR4, TNFRSF11A
